Paper: PMC12696900
Source: Rummagene, which extracts columns of genes from supplementary tables. Genes are given as human symbols even where the study used another organism, and not in the table's order.

Column: 12864_2025_Article_12315.nxml-Table_1-symbol
Genes (20): HOXA9 SBK2 UNCX IRX5 ACSM3 METTL21C OLFM1 DLGAP3 MYOZ2 ISL2 SLC35F1 SIM1 HOXA10 KLHL34 RSPO3 HOXA7 PITX1 HOXA4 FOXC1 HOXA3

Column: 12864_2025_Article_12315.nxml-Table_2-symbol
Genes (21): CFAP300 GAL3ST3 ELN ZIC4 DEPTOR ALX1 KCNT1 PVALB CDIN1 ROS1 OSR2 TBX2 PRELID3A NPNT CDKN1A CHST8 EYA2 ALX4 TBX1 KCTD4 RYR3

Column: 12864_2025_Article_12315.nxml-Table_3-Genes
Genes (11): SIM1 ALX4 METTL21C IRX5 ALX1 EYA2 PVALB HOXA7 OSR2 TBX1 PITX1

Column: 12864_2025_12315_MOESM1_ESM.docx-1-Target_gene
Genes (16): TBX1 METTL21C SIM1 ALX1 PVALB GALNT16 HOXA7 RFTN1 IRX5 EYA2 OSR2 SLC9A1 PAOX PITX1 F2 ALX4

Column: 12864_2025_12315_MOESM1_ESM.docx-2-Gene; 12864_2025_12315_MOESM1_ESM.docx-3-Gene
Genes (8): TBX1 PVALB HOXA7 SIM1 PITX1 ALX1 EYA2 METTL21C
